Paper: PMC4556673 (part 1 of 3)
Gene lists read by software from the paper's tables and supplementary files (Rummagene). Names were converted to human gene symbols, whatever the organism studied; row order is not kept.

Column: pone.0136851.s002.docx-0-Symbol
Caption: samples per pool for capture of 201 genes that are clinically relevant in cancer (**S1 Table**)  List of genes assessed by targeted exome sequencing.(DOCX)  Click here for additional data file
Genes (199): ABL1, ACVR1B, ADAMTS12, ADGRB3, ADGRL3, AKAP3, AKT1, ALK, AMER1, APC, AR, ARAF, ARID1A, ASXL1, ATM, ATR, ATRX, AURKA, AURKB, BAP1, BRAF, BRCA1, BRCA2, CARD11, CASP8, CBL, CD19, CDH1, CDH10, CDH11, CDK4, CDK6, CDKN2A, CEBPA, CHEK1, CHEK2, COL14A1, CPAMD8, CREBBP, CSF1R, CSMD1, CSMD2, CSMD3, CTNNB1, CYLD, CYP2C19, DAXX, DDR1, DDR2, DNMT3A, EGFR, ELN, EML4, EP300, EPHA3, ERBB2, ERBB3, ERCC3, ERCC4, ERCC5, ESR1, ETV5, EZH2, FAM135B, FAT3, FBXW7, FGFR1, FGFR2, FGFR3, FGFR4, FLG, FLT1, FLT3, FLT4, FOXL2, GABRA6, GABRB3, GATA1, GATA3, GNA11, GNAQ, GNAS, HDAC9, HGF, HMCN1, HNF1A, HNF1B, HRAS, HYDIN, IDH1, IDH2, IGF1R, IKZF1, IL6R, IRS1, ITGA4, JAK1, JAK2, JAK3, KCNB2, KDM6A, KDR, KIT, KMT2C, KRAS, LAMA1, LRP1, LRP1B, LRP2, MAP2K1, MAP2K4, MAP3K1, MAP3K4, MDN1, MECOM, MEN1, MET, MITF, MLH1, MPL, MROH2B, MSH2, MSH6, MTOR, MYD88, NAV3, NCOR1, NF1, NF2, NFKB2, NOTCH1, NOTCH2, NOTCH3, NOTCH4, NPM1, NRAS, NSD1, NSD2, PALB2, PAPPA2, PAX5, PBRM1, PCDH15, PCLO, PDGFRA, PDGFRB, PIK3CA, PIK3CG, PIK3R1, PIKFYVE, PKHD1, PKHD1L1, PPP1R3A, PPP2R1A, PRDM1, PRSS1, PTCH1, PTEN, PTK2, PTPA, PTPN11, RAD51, RAF1, RB1, RELN, RET, RIMS2, RNF213, RUNX1, RUNX1T1, RYR2, SETD2, SMAD4, SMARCA4, SMARCB1, SMO, SOS1, SPEN, SPOP, SPTA1, STK11, SYK, SYNE1, SYNE2, TBC1D4, TET2, TGFBR2, TNFAIP3, TOP1, TOP2A, TP53, TSC1, TSC2, TSHR, USH2A, VHL, WT1, ZBTB18, ZNF536

Column: pone.0136851.s004.xlsx-all-S3_Table_Copy_number_alterations_detected_in_all_tested_passages_of_six_models_by_targeted_exome_sequencing
Caption: exome sequencing demonstrated loss of PTEN in P1 the BCX-024 model (Fig 3E and **S3 Table**)  Copy number alterations detected in all tested passages of six models by targeted exome sequencing (BCX-006, -010, -011, 017, -022, -024).High amplification cutoff was ≥4 (highlighted in red) and high deletion cutoff was ≤1 (highlighted in green).(XLSX)  Click here for additional data file
Genes (66): AKT1, AMER1, AR, ATRX, BAP1, BRCA2, CD19, CDH1, CDH11, CEBPA, CHEK2, CPAMD8, CREBBP, DAXX, DDR1, EPHA3, ERBB2, ERCC3, ERCC5, FAM135B, FGFR3, FGFR4, FLG, FLT1, FLT3, FLT4, GABRB3, GATA3, GNA11, HNF1A, HNF1B, IDH2, IGF1R, IL6R, ITGA4, JAK2, JAK3, LAMA1, LRP1, LRP1B, LRP2, MEN1, MITF, NFKB2, NOTCH1, NOTCH2, NOTCH3, NOTCH4, NSD1, PALB2, PCDH15, PKHD1, PPP2R1A, PTK2, RB1, RET, RUNX1, SETD2, SMARCA4, SMARCB1, STK11, TBC1D4, TGFB1, TSC2, WT1, ZNF536

Column: pone.0136851.s004.xlsx-all-Unnamed_9
Genes (17): ATM, CSMD1, HMCN1, LRP1B, MET, MROH2B, MSH2, MSH6, NFKB2, PAPPA2, PPP1R3A, PTK2, RYR2, SMO, SYNE2, USH2A, ZBTB18

Column: pone.0136851.s004.xlsx-all-Unnamed_18
Genes (45): AKT1, APC, AR, ATM, ATRX, CDK4, CDKN2A, COL14A1, CPAMD8, CSMD1, CYLD, DDR1, ERBB2, ESR1, FAM135B, FAT3, FGFR1, FGFR3, GABRA6, GNA11, HGF, HNF1B, JAK3, KCNB2, LRP1B, MAP3K1, MAP3K4, MLH1, NAV3, NFKB2, NOTCH1, NOTCH3, NOTCH4, PAX5, PCLO, PIK3CA, PIK3R1, PTK2, PTPN11, RIMS2, RUNX1T1, SMARCA4, STK11, TGFB1, TSHR

Column: pone.0136851.s004.xlsx-all-Unnamed_27
Genes (25): APC, ATRX, BAP1, CHEK1, CPAMD8, CSMD1, FLG, GATA3, IL6R, KIT, MAP3K1, MAP3K4, MDN1, NOTCH2, NOTCH3, PDGFRA, PIK3CA, PIK3R1, PKHD1L1, RET, RIMS2, SETD2, SMO, SPTA1, ZNF536

Column: pone.0136851.s004.xlsx-all-Unnamed_31
Genes (29): AKAP3, ATM, BRCA2, CDKN2A, CPAMD8, CSMD2, CYLD, DAXX, FBXW7, FGFR1, FLG, FLT1, FLT3, JAK2, JAK3, MAP3K1, MLH1, NOTCH2, PAX5, PCDH15, PIK3R1, PRDM1, RB1, RUNX1, SMO, TBC1D4, TGFBR2, TOP2A, ZNF536

Column: pone.0136851.s004.xlsx-all-Unnamed_36
Genes (23): BAP1, CDKN2A, CPAMD8, CYP2C19, EML4, EPHA3, ERBB2, IDH2, IGF1R, MAP3K1, MAP3K4, MITF, NFKB2, NOTCH1, NOTCH3, PAX5, PBRM1, PTEN, PTK2, RAD51, RYR2, USH2A, ZBTB18

Column: pone.0136851.s007.xlsx-all-S6_Table_Somatic_mutations_detected_in_all_tested_passages_of_six_models_by_targeted_exome_sequencing
Caption: models: BCX-006, -010, -011, -017, -022, and -024. The mutations detected are listed in **S6 Table**  Somatic mutations detected in all tested passages of six models by targeted exome sequencing (BCX-006, -010, -011, 017, -022, -024).(XLSX)  Click here for additional data file
Genes (2377): A1BG, AANAT, AARS2, ABCA4, ABCA7, ABCB8, ABCB9, ABCC10, ABCC11, ABCC3, ABCC8, ABCF2, ABCG4, ABHD14A, ABHD14A-ACY1, ABHD15, ABHD16A, ABI3, ABTB2, ACAP3, ACE, ACO2, ACOT7, ACSF2, ACSF3, ACSL4, ACTG1, ACTR3C, ACTRT1, ACTRT2, ACY3, ADAM8, ADAMTS15, ADAMTS2, ADAMTS8, ADAP1, ADARB1, ADCK5, ADCY1, ADCY8, ADCYAP1R1, ADGRA2, ADGRB1, ADGRB2, ADGRG4, ADGRL3, ADM, ADM2, ADPRS, ADRB3, ADSS1, AEBP1, AFF2, AGAP3, AGO2, AGPAT5, AGRN, AGTPBP1, AGTR2, AGTRAP, AHCYL1, AHDC1, AHRR, AIFM1, AIP, AIRE, AJAP1, AKAP14, AKT1, ALDH3B1, ALDH3B2, ALDH4A1, ALDOC, ALG11, ALG13, ALKBH4, ALKBH5, ALPL, ALX3, ALX4, ALYREF, AMBRA1, AMMECR1, AMN, AMOT, AMPD2, AMPD3, AMZ1, ANAPC11, ANGPT2, ANK1, ANKK1, ANKRD13B, ANKRD13D, ANKRD2, ANKRD20A1, ANKRD30B, ANKRD36, ANKRD54, ANKS1A, ANO9, ANTKMT, AP1B1, AP2A2, AP3M2, AP4E1, AP5Z1, APBB1, APLN, APOA4, APOA5, APOBEC2, APOBEC3A, APOBEC3B, APOC3, APOM, APRT, AQP1, AQP3, ARAP1, ARC, ARFGAP2, ARFIP2, ARHGAP23, ARHGAP36, ARHGAP39, ARHGAP45, ARHGAP8, ARHGDIA, ARHGDIG, ARHGEF10, ARHGEF16, ARHGEF17, ARHGEF19, ARHGEF6, ARIH2, ARL13A, ARL16, ARL17B, ARL6IP4, ARMC12, ARMCX1, ARMCX2, ARMCX3, ARMCX4, ARMCX5, ARMCX6, ARMH1, ARMH3, ART1, ART5, ARTN, ARVCF, ARX, ASAH2, ASAP1, ASB10, ASB3, ASCC2, ASCL2, ASH2L, ASIC3, ASPG, ASPSCR1, ATAD1, ATAD3A, ATAD3B, ATAD3C, ATF4, ATF6B, ATG16L2, ATG2A, ATP11C, ATP13A2, ATP1B4, ATP5F1D, ATP6V0B, ATP6V0E2, ATP6V1B2, ATP6V1F, ATP6V1G2, AURKAIP1, AXIN1, B3GALT4, B3GALT6, B3GAT1, B3GNT6, B3GNT9, B4GALNT4, B4GALT2, BACE1, BAD, BAG3, BAG4, BAG5, BAG6, BAIAP2, BAIAP2L2, BAIAP3, BAK1, BBS5, BCAR3, BCAS3, BCL2L1, BCL9L, BCORL1, BEGAIN, BEST1, BEST4, BET1L, BEX1, BEX2, BEX3, BEX4, BEX5, BHLHA15, BIK, BIN3, BMP1, BMP6, BMPR2, BNC2, BNIP5, BOP1, BRAT1, BRD2, BRF1, BRF2, BRI3, BRICD5, BRK1, BRMS1, BRPF3, BRS3, BRSK2, BSND, BTBD19, BTBD9, BTK, BTNL2, C11orf21, C11orf24, C11orf42, C11orf86, C14orf180, C17orf107, C1GALT1C1, C1QA, C1QB, C1QC, C1QTNF12, C1QTNF5, C1QTNF6, C1QTNF8, C1orf159, C1orf167, C1orf174, C1orf210, C1orf35, C2, C22orf23, C2CD2L, C2CD3, C4A, C4B, C5orf24, C6orf15, C6orf47, C6orf89, C8orf33, C8orf58, C8orf82, C9orf43, CABIN1, CABLES2, CABP2, CABP4, CACNA1E, CACNA1G, CACNA1H, CACNA1I, CACNA2D4, CACNG1, CACNG4, CACNG5, CALML4, CAMK2B, CAMLG, CAMP, CAMTA1, CAPN15, CAPN5, CAPN6, CARD10, CARD11, CARD9, CARF, CARNS1, CASKIN1, CASKIN2, CASZ1, CAT, CATSPER3, CATSPERZ, CAVIN3, CBARP, CBS, CBX6, CC2D1B, CCAR2, CCDC127, CCDC134, CCDC136, CCDC137, CCDC15, CCDC154, CCDC160, CCDC166, CCDC167, CCDC24, CCDC27, CCDC40, CCDC57, CCDC78, CCDC85C, CCDC86, CCDC88B, CCHCR1, CCKBR, CCM2, CCN4, CCNL2, CCNO, CD151, CD164L2, CD248, CD276, CD2AP, CD40LG, CD5, CD6, CD7, CD81, CD82, CD99L2, CDC20, CDC20B, CDC25A, CDC42BPB, CDC42BPG, CDC42EP1, CDCA8, CDH15, CDHR5, CDK11A, CDK2AP2, CDK3, CDK5, CDKN1C, CDKN2A, CDKN2B, CDR2L, CDS1, CDSN, CDT1, CELF1, CELF3, CELF4, CELF6, CELSR1, CELSR2, CENATAC, CEND1, CENPI, CENPM, CEP104, CEP164, CEP170B, CFAP210, CFAP410, CFAP92, CFB, CFL1, CHADL, CHD5, CHIC2, CHID1, CHKA, CHLSN, CHMP6, CHMP7, CHPF2, CHRAC1, CHRDL1, CHRDL2, CHRM4, CHRNA10, CHRNA2, CHRNA3, CHRNA5, CHRNE, CHST1, CHST12, CHTF18, CIMAP2, CIROZ, CKAP2, CKB, CLCN7, CLCNKA, CLCNKB, CLDN5, CLEC18B, CLEC2L, CLIC1, CLN8, CLPS, CLPSL1, CLPTM1L, CMTR1, CNGA4, CNIH2, CNN2, CNPY3, CNTNAP2, COASY, COL11A2, COL16A1, COL18A1, COL1A1, COL22A1, COL4A5, COL4A6, COL6A1, COL6A2, COL8A2, COL9A2, COMMD5, COMT, COPE, CORO1B, CORO6, CORO7, COX19, COX4I2, CPA1, CPAMD8, CPNE5, CPSF1, CPT1C, CPTP, CRB2, CREB3L1, CRHR1, CRHR2, CRIP1, CRIP2, CRIP3, CRIPTO3, CRLF2, CROCC, CRY2, CRYBA2, CRYGN, CSDC2, CSE1L, CSF1, CSF2RA, CSMD1, CSNK1D, CSNK1E, CSNK2B, CSTF2, CSTPP1, CT45A1, CT45A2, CT45A3, CT45A6, CT47A1, CT47A10, CT47A11, CT47A3, CT47A4, CT47A5, CT47A7, CT47A8, CT47A9, CT47B1, CT55, CT83, CTAG2, CTNNA3, CTSD, CTSW, CTU2, CUL4B, CUL7, CUL9, CUTA, CUX2, CXCR5, CXXC1, CXorf51A, CXorf66, CYB561, CYB561A3, CYB5R3, CYBA, CYBC1, CYC1, CYP11B1, CYP11B2, CYP21A2, CYP26A1, CYP26C1, CYP2D6, CYP2W1, CYTH4, DAAM2, DAGLA, DAXX, DBNL, DCAF12L1, DCAF12L2, DCAF7, DCHS1, DCX, DCXR, DDAH2, DDB1, DDHD2, DDR1, DDX3X, DDX46, DDX51, DDX56, DDX6, DEAF1, DEF6, DEFA1, DEFA1B, DEFA4, DEFA5, DEFA6, DEFB1, DEFB103A, DEFB103B, DEFB104A, DEFB104B, DEFB105A, DEFB105B, DEFB106A, DEFB106B, DEFB107A, DEFB107B, DEFB109B, DEFB4A, DEFB4B, DEGS2, DENND3, DENND6B, DFFB, DGAT1, DGCR6L, DGCR8, DGKQ, DGKZ, DHCR24, DHRS13, DHX16, DIAPH2, DISP3, DKK3, DLGAP2, DLK1, DLK2, DLX3, DMAP1, DMBX1, DMD, DMRTB1, DMTN, DNAAF6, DNAH8, DNAJB13, DNAJC12, DNAJC4, DNAL4, DNASE1L2, DNHD1, DNMT3L, DNPH1, DOCK11, DOK1, DOK2, DOK7, DPAGT1, DPH2, DRAXIN, DRC11L, DRC5, DRC9, DRD2, DRD4, DRG2, DRP2, DSCAML1, DTNBP1, DUS1L, DUSP15, DUSP26, DUSP7, DUSP8, DVL1, DXO, DYNC2I1, DYRK1B, E4F1, EBLN2, EBNA1BP2, ECHDC2, ECI1, EDEM2, EEF1D, EFCAB6, EFCC1, EFEMP2, EGR1, EGR3, EHBP1L1, EHD1, EHMT2, EIF1, EIF3B, EIF4EBP1, EIF5, ELF4, ELFN1, ELFN2, ELMO3, ELOVL1, EME1, EME2, ENOX2, ENTPD4, EPB41L5, EPHA10, EPHA2, EPHA8, EPHB2, EPHX2, EPN3, EPOP, EPPK1, EPS8L2, EPS8L3, ERAL1, ERBB2, ERI1, ERI3, ERICH1, ERLIN2, ERLN, ESAM, ESPN, ESR2, ESRRA, ESX1, ETV7, EVL, EVPL, EXOC3, EXOC3L4, EXOSC4, EXT2, F2RL3, F9, FAAH, FAAP100, FADS1, FADS3, FADS6, FAM117B, FAM131C, FAM168A, FAM185A, FAM199X, FAM222B, FAM234A, FAM89B, FAM90A10, FAM90A14, FAM90A16, FAM90A17, FAM90A18, FAM90A7, FAM90A8, FAM90A9, FANCD2, FANCD2OS, FANCE, FARP2, FASN, FASTK, FASTKD1, FASTKD4, FBF1, FBL, FBRSL1, FBXL16, FBXL19, FBXL2, FBXL6, FBXL8, FBXO2, FBXO25, FBXO33, FBXO44, FBXO6, FCGBP, FCHSD2, FCN3, FDXR, FEN1, FERMT3, FEZ1, FGD2, FGF13, FGF17, FGFR1, FGFR3, FGFRL1, FGR, FHIP1B, FHIP2B, FHL1, FIBP, FKBP10, FKBP2, FLII, FLNA, FLNC, FLOT1, FLOT2, FMR1, FMR1NB, FOXH1, FOXK1, FOXN1, FOXP4, FOXR1, FOXS1, FREY1, FRMD7, FRMD8, FRMPD3, FRS3, FSCN2, FTCD, FTH1, FUS, FUZ, FXYD2, FXYD6, FYTTD1, GAA, GABBR1, GAGE12B, GAGE12C, GAGE12D, GAGE12E, GAGE2B, GALK1, GALNT9, GALR3, GAS2L1, GAS2L2, GAST, GATD1, GATD3, GBX1, GCAT, GCGR, GCK, GDF7, GDPD5, GEMIN2, GET4, GFER, GFRA2, GFUS, GGA1, GGT5, GGT6, GHRHR, GINS4, GIT1, GJC2, GKAP1, GLA, GLI4, GLIS1, GLIS3, GLP1R, GLUD2, GML, GNA12, GNB1L, GNG13, GNMT, GNPTG, GOLGA7, GOSR2, GOT1L1, GP1BB, GP9, GPAA1, GPANK1, GPAT4, GPC3, GPC4, GPHA2, GPHN, GPIHBP1, GPR101, GPR119, GPR137, GPR153, GPR157, GPR20, GPR50, GPR62, GPRASP2, GPRASP3, GPS1, GPSM1, GPT, GPX4, GRAMD4, GRAP2, GRB7, GRIA3, GRIFIN, GRIN2C, GRIN3B, GRINA, GRK2, GRM4, GSDMD, GSE1, GSTM3, GSTM4, GSTP1, GTF2H4, GTF2I, GTF2IRD1, GTPBP1, GTPBP2, GUCY2F, GUK1, GXYLT2, H1-0, H2AC25, H2AX, H2BW1, H2BW2, H3-3B, H3-4, H3-7, H6PD, HAGH, HAGHL, HAP1, HBA1, HBA2, HBM, HBQ1, HBZ, HCRTR1, HDAC10, HEPACAM, HERC4, HES2, HES3, HES4, HES5, HEXD, HGFAC, HGH1, HGS, HHIPL1, HHLA1, HID1, HINFP, HIP1R, HIPK2, HK3, HLA-B, HLA-C, HLA-DMA, HLA-DMB, HLA-DOA, HLA-DOB, HLA-DPA1, HLA-DPB1, HLA-DQA1, HLA-DQA2, HLA-DQB1, HLA-DQB2, HLA-DRA, HLA-DRB1, HLA-DRB5, HM13, HMGA1, HMGB3, HNRNPH2, HPRT1, HPX, HR, HRAS, HS1BP3, HS3ST6, HS6ST2, HSD17B1, HSD17B8, HSF1, HSF2BP, HSF4, HSPB7, HSPG2, HTATSF1, HTR2C, HYI, HYKK, HYOU1, IBA57, ICA1L, ICMT, ICOSLG, ID1, IDS, IDUA, IER3, IFFO2, IFI6, IFITM1, IFITM10, IFITM2, IFITM3, IFITM5, IFT140, IFT20, IFT46, IFT54, IGF2, IGFALS, IGSF1, IGSF22, IGSF9B, IKBKB, IL10RA, IL13RA1, IL13RA2, IL17C, IL1RAPL2, IL2RB, IL3RA, IL4, IL40, IL9R, ILK, ILRUN, INCENP, INF2, INMT, INPP5J, INTS1, INTS11, INTS6L, IP6K2, IP6K3, IPO13, IQCE, IREB2, IRF5, IRF7, IRS4, IRX1, IRX2, IRX3, IRX4, IRX5, ISG15, ISY1, ITGA3, ITGB2, ITGB4, ITPR3, JAG2, JAM3, JARID2, JMJD8, JRK, JUP, KAT5, KAT6A, KATNB1, KBTBD11, KCNA10, KCNA2, KCNA3, KCNAB2, KCNC1, KCNC4, KCNE5, KCNH2, KCNH3, KCNH6, KCNIP2, KCNJ11, KCNK16, KCNK17, KCNK4, KCNK5, KCNK7, KCNK9, KCNQ1, KCNQ3, KCNT1, KCNU1, KCP, KCTD17, KDM5B, KIAA0930, KIAA1210, KIF17, KIF26A, KIF27, KIF2C, KIF3A, KIF6, KIFC1, KIFC2, KIR2DL4, KIR2DS4, KIR3DL1, KLC2, KLC4, KLF17, KLHDC10, KLHDC3, KLHL13, KLHL17, KLHL21, KLHL23, KLHL35, KLLN, KLRG2, KMT2A, KNCN, KNDC1, KRABD3, KRT13, KRT14, KRT15, KRT16, KRT19, KRT31, KRT32, KRT33A, KRT33B, KRT34, KRT35, KRT36, KRT38, KRT40, KRT9, KRTAP1-1, KRTAP1-3, KRTAP1-4, KRTAP1-5, KRTAP10-1, KRTAP10-10, KRTAP10-11, KRTAP10-12, KRTAP10-2, KRTAP10-3, KRTAP10-4, KRTAP10-5, KRTAP10-6, KRTAP10-8, KRTAP10-9, KRTAP12-1, KRTAP12-2, KRTAP12-3, KRTAP16-1, KRTAP17-1, KRTAP2-1, KRTAP2-2, KRTAP2-3, KRTAP2-4, KRTAP29-1, KRTAP3-1, KRTAP3-2, KRTAP3-3, KRTAP4-1, KRTAP4-11, KRTAP4-12, KRTAP4-2, KRTAP4-3, KRTAP4-4, KRTAP4-5, KRTAP4-6, KRTAP4-7, KRTAP4-8, KRTAP4-9, KRTAP5-1, KRTAP5-2, KRTAP5-3, KRTAP5-4, KRTAP5-5, KRTAP5-6, KRTAP9-1, KRTAP9-2, KRTAP9-3, KRTAP9-4, KRTAP9-6, KRTAP9-7, KRTAP9-8, KRTAP9-9, KSR1, L3MBTL2, LAMA5, LAMB1, LAMP2, LAMTOR5, LAPTM4A, LAPTM5, LARGE2, LASP1, LDB1, LDHD, LDLRAD2, LDOC1, LEMD2, LETM2, LFNG, LGALS1, LGALS2, LGALS9, LGALS9B, LGALS9C, LGI3, LHFPL1, LHFPL5, LIMK1, LLGL1, LLGL2, LMF1, LMF2, LMLN, LMNTD2, LMTK1, LMTK2, LNPK, LOC102724197, LONP2, LONRF3, LOXL2, LOXL3, LPCAT1, LRCH2, LRCH3, LRFN2, LRFN4, LRFN5, LRP1, LRP1B, LRP4, LRP5, LRP8, LRPAP1, LRRC10B, LRRC14, LRRC14B, LRRC3, LRRC45, LRRC46, LRRC47, LRRC56, LRRC59, LRRC61, LRRC73, LRWD1, LSM1, LSP1, LSS, LTA, LTB, LTBP3, LUZP4, LY6D, LY6E, LY6G5C, LY6G6D, LY6H, LY6K, LYNX1, LYPD2, LYRM9, LZTS1, MACROD2, MAD1L1, MAD2L2, MADD, MAF1, MAFA, MAFF, MAFG, MAFK, MAGEC1, MAGEC2, MAGEC3, MAJIN, MAMLD1, MANEAL, MAP2K7, MAP3K11, MAP3K6, MAP4K2, MAP7D1, MAP7D3, MAPK11, MAPK12, MAPK13, MAPK15, MAPK8IP1, MAPK8IP3, MAPT, MASP2, MAST2, MATN1, MBD1, MBNL3, MCAM, MCAT, MCCD1, MCF2, MCHR1, MCPH1, MCRIP2, MCRS1, MCTS1, MDC1, MDFI, MDGA1, MDK, MEA1, MECR, MED13, MED8, MEGF6, MEI1, MEIS2, MEN1, METRN, METTL26, METTL5, MFAP2, MFHAS1, MFNG, MGAT3, MIA2, MIB2, MICALL1, MICALL2, MICB, MIDN, MIEF1, MIEF2, MIEN1, MINDY2, MINDY4, MIOX, MKNK1, MLLT6, MLN, MLST8, MLX, MMEL1, MMGT1, MMP17, MMP23B, MMP28, MMS19, MNT, MOCS1, MOG, MORC4, MORF4L1, MORF4L2, MORN1, MOSPD1, MOV10, MOV10L1, MPG, MPIG6B, MPL, MPPED1, MRAP, MRC2, MRGPRX1, MRGPRX2, MRM2, MROH1, MROH6, MRPL10, MRPL17, MRPL20, MRPL23, MRPL27, MRPL28, MRPL36, MRPL38, MRPL55, MRPS34, MS4A10, MS4A15, MS4A18, MSANTD2, MSH5, MSLN, MSRB1, MTA1, MTCH1, MTHFR, MTM1, MTMR1, MTMR3, MTUS2, MUC2, MUC21, MUC5AC, MUC5B, MUC6, MUCL3, MUS81, MVD, MX2, MXRA8, MYADML2, MYBBP1A, MYBL1, MYBPC3, MYCBPAP, MYL7, MYLK2, MYO15A, MYO15B, MYO18A, MYO1G, MYO7A, MYOD1, MYOM2, MYRF, NAA35, NACAD, NAGA, NAGLU, NAP1L4, NAPRT, NARF, NBAS, NBEAL1, NBL1, NBPF3, NCAPH2, NCR2, NDRG1, NDUFA1, NDUFAF8, NDUFB10, NDUFS6, NDUFS8, NDUFV1, NECTIN1, NEK3, NEK5, NEK8, NELFE, NEU1, NEUROD2, NFAM1, NFASC, NFKBIE, NFKBIL1, NGFR, NHERF2, NHERF4, NHLRC4, NISCH, NKAP, NKD2, NKRF, NKX2-6, NKX3-1, NKX6-1, NKX6-3, NLK, NLRP6, NLRX1, NME3, NOC2L, NOC4L, NOL12, NOL6, NOP58, NOS2, NOS3, NOTCH2, NOTCH4, NOTUM, NOX1, NOXO1, NPB, NPC1L1, NPHP4, NPLOC4, NPM2, NPRL3, NPTN, NPTXR, NPW, NR1H2, NR4A3, NRBP2, NRG1, NRGN, NRK, NRM, NRXN2, NSD3, NT5DC2, NTHL1, NUB1, NUBP2, NUDCD3, NUDT1, NUDT14, NUDT18, NUDT22, NUDT3, NUDT8, NUP188, NUP62CL, NUTM2B, NXF2, NXF2B, NXF3, NXPH3, NXT2, OAF, OARD1, OBSCN, OC90, OCRL, OGDH, OGFOD3, OPLAH, OPN1MW2, OR13H1, OR4F21, OR52B2, OR52W1, ORAI2, ORAI3, ORC1, OSBPL5, OSBPL7, OTOG, OTOP2, OTOP3, OVOL1, OXLD1, P2RX2, P2RY2, P2RY6, P3H4, P4HB, PABIR2, PABIR3, PABPN1, PACRG, PACS1, PACSIN1, PACSIN3, PAFAH1B2, PAK2, PAK3, PAM16, PANK4, PANX2, PAPLN, PAPSS2, PARP10, PARP3, PARS2, PARVB, PARVG, PASD1, PC, PCBD2, PCBP3, PCBP4, PCDH19, PCGF2, PCNX1, PCNX3, PCSK7, PCSK9, PCYT2, PDCD6, PDE2A, PDE6G, PDGFB, PDIA2, PDK2, PDLIM2, PDRG1, PDXDC1, PDXP, PDZRN3, PEBP4, PEF1, PERM1, PEX14, PEX16, PEX39, PEX6, PFDN6, PGA3, PGA4, PGAP2, PGAP3, PGAP6, PGBDF, PGC, PGGHG, PGP, PGRMC1, PHETA2, PHF1, PHF12, PHF21B, PHF5A, PHF6, PHLDA2, PHLDB1, PHOSPHO1, PHYHIP, PI16, PIAS1, PICK1, PIDD1, PIEZO1, PIGQ, PIGS, PIGX, PIK3CD, PIM1, PIPOX, PITPNM1, PITPNM2, PKD1, PKDCC, PKN3, PKNOX2, PKP3, PLA2G3, PLA2G6, PLAC1, PLAT, PLCB3, PLD4, PLEC, PLEKHG4B, PLEKHG5, PLEKHM2, PLK3, PLP1, PLPBP, PLS3, PLXNA1, PLXNB1, PLXNB2, PNMT, PNN, PNPLA1, PNPLA2, PNPLA3, PNPLA5, PODN, PODXL, POFUT2, POFUT3, POLB, POLD1, POLD2, POLDIP2, POLDIP3, POLE, POLM, POLN, POLR1C, POLR2E, POLR2F, POLR2J, POLR2J2, POLR2L, POLR3H, POLR3K, POTEI, POU2AF1, POU2F2, POU5F1, PPARD, PPIA, PPIAL4C, PPIG, PPM1F, PPM1J, PPP1CA, PPP1R14B, PPP1R18, PPP1R1B, PPP1R27, PPP1R9B, PPP2R2A, PPP2R5B, PPP2R5D, PPP4R2, PRCD, PRDM11, PRDM16, PRDX5, PRKAR2A, PROC, PROCA1, PROK1, PRPF19, PRPS1, PRPSAP1, PRR32, PRR33, PRR35, PRR5, PRRC2A, PRRT1, PRXL2B, PSMA4, PSMB3, PSMB8, PSMB9, PSMC3, PSMD13, PSMG3, PSMG4, PSORS1C1, PTCH2, PTCRA, PTDSS2, PTEN, PTGDR2, PTK2B, PTK7, PTP4A3, PTPN4, PTPN5, PTPRCAP, PTPRF, PTPRU, PTTG1IP, PTX4, PUF60, PURB, PUSL1, PVALEF, PWWP3B, PXDC1, PYCR1, PYCR3, PYGM, QSOX2, R3HCC1, RAB11FIP1, RAB11FIP3, RAB1B, RAB26, RAB33A, RAB34, RAB3IL1, RAB40C, RAB9B, RAC2, RAC3, RAD23B, RAD9A, RADIL, RADX, RAMP3, RANBP1, RANGAP1, RAP1GAP, RAP2C, RAPSN, RARRES2, RASA4, RASA4B, RASGRP2, RASL10A, RASL10B, RASSF7, RBM41, RBM6, RBMX, RBMX2, RCE1, RCN2, RECQL4, RECQL5, REEP2, REEP4, RELA, RELT, REPIN1, RFNG, RGS12, RHBDF1, RHBDF2, RHOBTB2, RHOC, RHOD, RHOG, RHOXF1, RHOXF2B, RHPN1, RIC8A, RIN1, RING1, RNASEH2C, RNF122, RNF128, RNF151, RNF166, RNF169, RNF207, RNF220, RNF26, RNH1, ROBO3, ROBO4, ROCK1, RPL10A, RPL22, RPL23, RPL23A, RPL3, RPL39, RPL3L, RPL8, RPLP2, RPS10, RPS18, RPS19BP1, RPS2, RPS25, RPS5, RPS6KA4, RPS6KB2, RPS8, RPTOR, RPUSD1, RRBP1, RRP36, RRP7A, RRP8, RRP9, RSAD1, RTL10, RTL4, RTL6, RTL8A, RTL8B, RTL8C, RTL9, RTN4R, RUFY1, RUMY3, RXRB, SACK1F, SACK1H, SAGE1, SAMD11, SAMD14, SAP30BP, SAPCD1, SAR1B, SARM1, SAXO4, SAYSD1, SBF1, SBNO2, SCAPER, SCGB1D1, SCN2B, SCN4B, SCNN1D, SCO2, SCP2, SCRIB, SCRN2, SCRT1, SCT, SCUBE1, SCUBE3, SCYL1, SDC1, SDC3, SDF4, SDHA, SEC23A, SEC24A, SECTM1, SELENOI, SEMA3G, SENP5, SERGEF, SERHL2, SERINC2, SERPINA7, SERPINH1, SET, SEZ6, SF1, SFRP1, SFTA2, SFTPA1, SFTPC, SGCA, SGSM2, SGSM3, SH2D1A, SH2D5, SH3BP1, SHARPIN, SHISA8, SHISAL1, SIDT2, SIGIRR, SIGLEC14, SIGLEC16, SIK3, SIM1, SIN3B, SIPA1, SIRT1, SIRT3, SIRT7, SIVA1, SKIC2, SLA, SLC12A7, SLC13A2, SLC15A3, SLC16A3, SLC16A8, SLC18A1, SLC19A1, SLC1A7, SLC22A11, SLC22A12, SLC22A17, SLC22A23, SLC22A7, SLC23A1, SLC25A10, SLC25A14, SLC25A20, SLC25A22, SLC25A34, SLC25A45, SLC25A5, SLC25A53, SLC25A6, SLC29A2, SLC2A1, SLC2A5, SLC2A6, SLC2A7, SLC33A2, SLC35B2, SLC35C1, SLC35F2, SLC37A2, SLC37A4, SLC38A10, SLC39A13, SLC39A4, SLC39A5, SLC39A7, SLC44A4, SLC45A4, SLC46A1, SLC4A2, SLC52A2, SLC67A1, SLC6A14, SLC6A17, SLC6A18, SLC6A19, SLC6A3, SLC6A9, SLC75A1, SLC9A3, SLC9A6, SLITRK2, SLITRK4, SLURP1, SLX9, SMAP2, SMARCA1, SMARCD3, SMDT1, SMIM29, SMIM5, SMPD1, SNAI3, SNAPC4, SND1, SNRNP25, SNU13, SNX8, SOHLH1, SORBS3, SOWAHD, SOX3, SOX8, SPAG11A, SPAG11B, SPANXB1, SPANXC, SPANXD, SPANXN1, SPANXN2, SPANXN3, SPANXN4, SPATA20, SPATA24, SPATC1, SPATC1L, SPATS2, SPDEF, SPEN, SPHK1, SPI1, SPIB, SPNS2, SPNS3, SPOCD1, SPRY3, SPSB1, SPSB3, SPTY2D1, SRARP, SRCIN1, SREBF1, SREBF2, SRM, SRPX2, SRSF4, SSB, SSH2, SSH3, SSTR3, SSTR5, SSU72, ST14, ST3GAL1, ST3GAL3, STAB1, STAG2, STAR, STARD3, STEEP1, STIM1, STK11, STMN4, STRIP1, STXBP5L, SUGP1, SULT4A1, SUMO3, SUN2, SUPT6H, SUSD2, SUSD5, SUSD6, SYCE3, SYNE2, SYNGAP1, SYNGR1, SYNGR3, SYT12, SYT13, SYT7, SYT8, SYTL1, SYTL4, SZT2, TAB1, TAF10, TAF15, TAF7L, TAGLN, TALDO1, TANGO2, TAP2, TAPBP, TAS1R3, TBC1D8B, TBKBP1, TBL3, TBX1, TBX10, TBX2, TBX21, TBX4, TBXAS1, TCAP, TCEAL1, TCEAL2, TCEAL3, TCEAL4, TCEAL5, TCEAL6, TCEAL7, TCEAL8, TCEAL9, TCF19, TCF20, TCIRG1, TDRP, TEAD3, TECPR1, TEDC1, TEKT2, TELO2, TENM1, TEPSIN, TERT, TEX19, TFAP2A, TFDP3, TFEB, TG, TH, THEM6, THOC2, THSD1, TIAL1, TIE1, TIMM10B, TIMM17A, TIMM8A, TINAGL1, TIPE3, TJAP1, TKFC, TLCD1, TLX2, TLX3, TMC6, TMC8, TMED4, TMEM121, TMEM125, TMEM132A, TMEM132E, TMEM134, TMEM151A, TMEM151B, TMEM164, TMEM175, TMEM184A, TMEM184B, TMEM201, TMEM218, TMEM222, TMEM240, TMEM25, TMEM255A, TMEM258, TMEM259, TMEM35A, TMEM53, TMEM86A, TMEM92, TMEM94, TMEM97, TMPRSS13, TMPRSS4, TMPRSS5, TMPRSS6, TMSB15A, TMSB15B, TMUB1, TNF, TNFAIP1, TNFAIP2, TNFRSF10A, TNFRSF10B, TNFRSF10C, TNFRSF10D, TNFRSF13C, TNFRSF14, TNFRSF18, TNFRSF21, TNFRSF25, TNFRSF4, TNFSF12, TNMD, TNNC1, TNNI2, TNNT3, TNRC6B, TNXB, TOLLIP, TONSL, TOP1MT, TOP3B, TOP6BL, TP53I11, TP53I13, TP73, TPP1, TPRG1L, TPSAB1, TPSB2, TPSD1, TPSG1, TPX2, TRABD, TRADD, TRAF4, TRAF7, TRAPPC3, TRAPPC4, TRAPPC6B, TRAPPC9, TREH, TREM1, TREM2, TREML1, TREML2, TREML4, TRIM11, TRIM17, TRIM29, TRIM3, TRIM35, TRIM47, TRIM65, TRMT112, TRMT2A, TRMT2B, TRMT61A, TRMU, TRPC4AP, TRPC5, TRPM2, TRPM5, TRPM7, TRPT1, TSBP1, TSC2, TSEN54, TSNARE1, TSPAN32, TSPAN4, TSPAN6, TSPEAR, TSPO, TSPOAP1, TSSC4, TTBK1, TTC22, TTC34, TTC39A, TTI2, TTLL10, TTLL12, TTLL9, TTYH3, TUBB, TUBB2A, TUBB2B, TUBGCP2, TUBGCP6, TULP1, TXNDC15, TXNRD2, TYMP, UBE2A, UBE2I, UBE2J2, UBE2NL, UBE2O, UBL4B, UBR3, UBTD1, UCP2, UCP3, UGGT1, UGT2B28, ULK1, UNC119, UNC13D, UNC5A, UNC5CL, UNC5D, UNC93B1, UNCX, UNK, UNKL, UPF3B, UPK2, UPK3A, UQCC2, UQCC4, UQCC5, URB1, USH1C, USH1G, USP2, USP26, USP48, USP50, USP8, USP9X, UTF1, UTS2R, VAMP7, VARS1, VARS2, VEGFB, VENTX, VGLL1, VMA21, VPS11, VPS28, VPS36, VPS37C, VPS52, VSIG2, VWA1, VWA7, VWCE, VWF, VXN, WBP2, WDR12, WDR18, WDR25, WDR44, WDR46, WDR81, WDR86, WDR97, WFIKKN1, WHR1, WNT3, WNT9B, WRAP73, XIAP, XKR5, XKR7, XKRX, XPO7, XYLT2, YIF1A, YKT6, ZBTB17, ZBTB22, ZBTB42, ZBTB48, ZBTB9, ZC3H18, ZC3H3, ZC3H7B, ZCCHC12, ZDHHC13, ZDHHC8, ZDHHC9, ZEB1, ZFAND2A, ZFAT, ZFP41, ZFP92, ZFPM1, ZFTRAF1, ZIC3, ZMAT1, ZMAT4, ZMIZ2, ZNF100, ZNF101, ZNF14, ZNF16, ZNF208, ZNF250, ZNF251, ZNF254, ZNF257, ZNF280C, ZNF318, ZNF34, ZNF429, ZNF43, ZNF430, ZNF431, ZNF438, ZNF449, ZNF467, ZNF469, ZNF486, ZNF492, ZNF493, ZNF506, ZNF517, ZNF596, ZNF598, ZNF618, ZNF623, ZNF626, ZNF66, ZNF675, ZNF676, ZNF681, ZNF682, ZNF696, ZNF7, ZNF703, ZNF705B, ZNF705G, ZNF707, ZNF708, ZNF714, ZNF724, ZNF726, ZNF729, ZNF730, ZNF737, ZNF738, ZNF75D, ZNF76, ZNF775, ZNF837, ZNF85, ZNF862, ZNF90, ZNF91, ZNF93, ZNF98, ZNF99, ZNRD2, ZP1, ZPR1
